Source: Rummagene, which extracts columns of genes from supplementary tables. Genes are given as human symbols even where the study used another organism, and not in the table's order.

Genes (25): ADA, ALOX5, AOC3, ATP2B2, CD44, CHST12, COMT, CYP27B1, FAAH, GAPDH, GLO1, GPT, HMOX1, HPRT1, MAPK1, MPO, MTHFR, PADI4, PAH, PLCL2, PMM1, PNMT, PTEN, PTGS2, TYR
Column: pone.0071198.s005.xls-Data-Molecules
Caption: were present in both GWAS and pre-GWAS lists of metabolic pathways (Fig. 2-D and **Table S4**)  Metabolic pathway comparative analysis for GENOTATOR and GWAS gene datasets.(XLS)  Click here for additional data file

Genes (233): ABL1, ACE, ACHE, ADA, ADORA1, ADORA2A, ADORA2B, ADRA1A, ADRB2, ADRB3, AGTR1, AKR1B1, AKT1, AKT2, ALOX5, APP, AR, ASIC2, AURKA, BCHE, BCL2, BCR, BRAF, C1R, C5, CACNA1A, CASP3, CASR, CCR5, CD2, CD33, CD3E, CD40, CD52, CD86, CDK1, CDK5, CDK6, CDK9, CFTR, CHEK1, CHUK, CNR1, CNR2, COMT, CSF1R, CTLA4, CXCL10, CXCR1, CXCR2, CXCR4, CYP19A1, CYP2D6, DPP4, DRD1, DRD2, DRD3, EDNRA, EGFR, ELANE, EPCAM, EPHA2, EPOR, ERBB2, ERBB4, ESR1, ESR2, F10, F2, F2R, F7, FDPS, FGF2, FGFR2, FGFR3, FLT3, FURIN, FYN, GABRA1, GABRA3, GABRA5, GHSR, GRIN1, GRIN2A, GRM3, GRM5, GRM7, GSK3B, HDAC1, HDAC11, HDAC2, HDAC3, HDAC4, HDAC5, HDAC6, HDAC8, HLA-DRB1, HMOX1, HPRT1, HPSE, HRH2, HSP90AB1, HSP90B1, IFNAR1, IFNAR2, IFNGR1, IFNGR2, IGF1R, IL11RA, IL12B, IL13, IL13RA2, IL17A, IL1A, IL1B, IL1R1, IL2RA, IL2RB, IL6, IL6R, IL7R, INSR, ITGA4, ITGAL, ITGAV, ITGB3, JAK1, JAK2, KCNMA1, KCNN4, KDR, KIT, LCK, LPL, MAP2K1, MAP2K2, MAPK11, MAPK12, MAPK13, MAPK14, MAPK8, MC2R, MET, MS4A1, MSLN, MST1R, MTOR, MUC1, NCAM1, NOS1, NOS2, NOS3, NR3C1, OPRM1, P2RY1, PAH, PARP1, PDE4A, PDE4B, PDGFRA, PDGFRB, PGF, PGR, PIK3CA, PIK3CD, PIK3CG, PLA2G10, PLA2G2A, PLA2G5, PLG, PML, PPARA, PPARG, PRKCA, PRKCB, PRKCD, PRKCE, PRKCQ, PRKCZ, PSEN2, PTAFR, PTGER1, PTGER2, PTGER3, PTGER4, PTGS1, PTGS2, RAF1, RARA, RARB, RARG, RELA, RET, RXRA, S1PR1, S1PR3, SCN8A, SERPINC1, SERPINE1, SIGMAR1, SLC1A1, SLC1A2, SLC9A1, SMO, SRC, SSTR2, TACR1, TACR2, TBXA2R, TERT, TGFB2, THRA, TLR3, TLR4, TLR7, TLR8, TLR9, TNF, TNFRSF10A, TNFRSF10B, TNFRSF8, TNFSF13B, TOP1, TOP2A, TRPV1, TSPO, TUBB3, TYMS, TYR, UGCG, VDR, VEGFA, XDH
Column: pone.0071198.s006.xls-Druggability-Symbol
Caption: most significant networks, together with the related drugs, are described in Fig. 3 (and **Table S5**)  Druggability extensive analysis for GENOTATOR-, GWAS-gene datasets and all the molecules that interact with the former two.(XLS)  Click here for additional data file

Genes (11): CD40, CD80, CD86, CXCR4, HLA-DRB1, IL12B, IL2RA, IL6, IL7R, KCNMA1, PTGER4
Column: pone.0071198.s006.xls-Druggability-Gene_Symbol_-_rat_Entrez_Gene_Gene_symbol_--_human_Hugo_HGNC_Entrez_Gene_A1

Genes (86): ACE, ACHE, ADA, ADORA1, ADRA1A, ADRB2, ALOX5, APP, ASIC2, BCHE, BCL2, C1R, CACNA1A, CCR5, CD2, CD40, CD52, CD80, CD86, CDK6, CNR1, CNR2, COMT, CTLA4, CXCL10, CXCR2, CYP2D6, DPP4, DRD3, ESR1, F2, FGF2, FGFR2, FLT3, FURIN, GABRA3, HLA-DRB1, HMOX1, HPRT1, IFNAR1, IFNAR2, IFNGR1, IFNGR2, IGF1R, IL11RA, IL12B, IL13, IL17A, IL1A, IL1B, IL1R1, IL2RB, IL6, IL6R, IL7R, ITGA4, ITGAL, JAK1, JAK2, KCNN4, NCAM1, NOS1, NOS2, NOS3, NR3C1, PAH, PARP1, PDGFRA, PRKCA, PTAFR, PTGS2, RELA, SCN8A, SERPINE1, SLC1A1, SLC1A2, TACR1, TGFB2, TLR3, TLR4, TLR9, TNF, TNFSF13B, TSPO, TYR, VDR
Column: pone.0071198.s006.xls-Druggability-Gene_Symbol_-_mouse_Entrez_Gene_Gene_symbol_--_human_Hugo_HGNC_Entrez_Gene_A2

Genes (15): CD40, CD5, CD80, CD86, CIITA, CXCR5, FCRL3, GALC, ICAM3, IL12RB1, IL6, IL7R, MAPK1, NFKB1, TNFRSF1A
Column: pone.0071198.s007.docx-0-Gene
Caption: IL12B, IL12RB1, IL6, IL7R, MAPK1, NFKB1, TNFRSF1A, may be considered foreground therapeutic targets (see **Table S6**)  Functional information on foreground therapeutic targets.(DOCX)  Click here for additional data file

Paper: PMC3743868
